Paper: PMC12430389
Gene lists read by software from the paper's tables and supplementary files (Rummagene). Names were converted to human gene symbols, whatever the organism studied; row order is not kept.

Column: nutrients-17-02762.nxml-Table_1-Gene
Genes (5): NR1H3, FASN, ACACA, ACTB, SREBF1
